Paper: PMC3022572
Source: Rummagene, which extracts columns of genes from supplementary tables. Genes are given as human symbols even where the study used another organism, and not in the table's order.

Column: 1756-0381-3-9.nxml--Unnamed_0
Caption: sequences, respectively. The F-score combining both precision and recall is defined as F = **2**  Comparisons of average performance on the 8 real datasets, the bold numbers are the best results among three algorithmsCREBCRPEREE2FMEF2MYODSRFTBP
Genes (5): CREB1 CRP MYOD1 SRF TBP
